Source: Rummagene, which extracts columns of genes from supplementary tables. Genes are given as human symbols even where the study used another organism, and not in the table's order.

Genes (10): NANOG WNT1 ALDH1A1 POU5F1 SOX2 LEF1 PPIA KLF4 PROM1 TCF4
Column: oncotarget-07-20395.nxml--Gene
Caption: verified by measuring 260/280 absorbance ratio. The first strand of cDNA was synthesized with **1**  Primer sequences quantitative RT-PCRPPIARWNT1TCF4LEF1SOX2KLF4OCT4NANOGALDH1CD133

Paper: PMC4991463
